Paper: PMC3533452
Source: Rummagene, which extracts columns of genes from supplementary tables. Genes are given as human symbols even where the study used another organism, and not in the table's order.

Column: AD2012-836519.nxml--New_name
Caption: 25/27, and other Hsp60, the Hsp70 and 90 families and Hsp110, and their cochaperones (**Table 1**)  Heat shock protein nomenclature. Comparison of the old molecular-weight-based names with the new nomenclature as outlined in Kampinga et al. [18]HSPB6HSPB8HSPB1HSPB4HSPB5HSPA8HSPA1AHSPC1HSPH2
Genes (9): CRYAA, CRYAB, HSP90AA1, HSPA1A, HSPA4, HSPA8, HSPB1, HSPB6, HSPB8
